Paper: PMC4121110
Gene lists read by software from the paper's tables and supplementary files (Rummagene). Names were converted to human gene symbols, whatever the organism studied; row order is not kept.

Column: v1.xml-Table_16_3-WU-GSC_exome
Genes (5): PROM1, RP2, NRL, RPE65, SNRNP200
